Paper: PMC11141506
Source: Rummagene, which extracts columns of genes from supplementary tables. Genes are given as human symbols even where the study used another organism, and not in the table's order.

Column: MCO2-5-e582.nxml-TABLE_1-X_linked_TSGs; MCO2-5-e582.nxml-TABLE_1-Ensembl_ID
Genes (23): PHF6 BCORL1 TCEAL7 SRPX FHL1 DDX3X RBBP7 AMER1 RPS6KA6 EDA2R FOXO4 DMD TREX2 RBMX RPL10 DUSP9 ZNF185 GPC3 FLNA BTK BEX2 FOXP3 KDM6A
